Paper: PMC6659213
Source: Rummagene, which extracts columns of genes from supplementary tables. Genes are given as human symbols even where the study used another organism, and not in the table's order.

Column: 13100_2019_Article_176.nxml--Gene_symbol
Caption: MS and those that show neurotoxic effects of retrotransposon products (ALS and AD). Figure **1**  A Glossary of all gene names cited in this review including the official symbol, common names, known function, and potential association with each of the four neurodegenerative diseases: Aicardi-Goutieres Syndrome (AGS), Amyotrophic Lateral Sclerosis (ALS), Alzheimer’s Disease (AD), and Multiple Sclerosis (MS). The name of the associated neurodegenerative disease is enclosed in parentheses if a disease-associated mutation has not been identified in the Online Mendelian Inheritance in Man (OMIM) database, but has still been implicated due to other experimental evidence discussed in this reviewA-betaASH1RIG-IMDA5TDP-43STINGTNF-alphaLIGHT
Genes (20): BPTF ERVW-1 RNASEH2C ASH1L STING1 ADAR TREX1 PIWIL1 RNASEH2B CGAS TNF TNFSF14 RNASEH2A IRF1 ARC TARDBP APP RIGI SAMHD1 IFIH1

Column: 13100_2019_Article_176.nxml--Synonym
Genes (6): RIGI STING1 TNF TARDBP TNFSF14 IFIH1
